Source: Rummagene, which extracts columns of genes from supplementary tables. Genes are given as human symbols even where the study used another organism, and not in the table's order.

Genes (37): ALDOA ANXA2 ANXA5 C1QBP CALR CDC6 DHX9 EEF1G EIF4A1 EIF4G1 ENO2 GAPDH ILF3 ITGA3 LAMP2 MCM3 MCM4 MDH2 OTUB1 PABPC1 PDIA3 PGK1 PHB2 PKM PLEC RACK1 RAN RPL4 RPS10 RPS13 RPS15 RPS2 S100A6 SLC1A5 SPTAN1 TLN1 YWHAE
Column: oncotarget-08-68415-s002.docx-0-Gp120_B_induced_proteins_8
Caption: gp120 clade B (Table 1) and HIV-1 gp120 clade C (Table 2) treated cells. **Supplementary Tables 1**

Genes (17): ACTB CD44 GSTO1 H2BC21 HSP90AA1 HSPD1 LGALS3 MIF MYBBP1A P4HB PPIB PSMA4 RPL6 SFPQ VIM XRCC5 YWHAQ
Column: oncotarget-08-68415.nxml--Unnamed_8
Caption: The differential expression of proteins between vehicle (medium only) and treated (**2**)  Differentially expressed proteins in HIV-1 gp120 C treated astrocytoma Classification of differentially expressed proteins were distributed according to their biological function and analyzed by GSEA. Gene ontology identification (GO.ID), Sum of identified peptides (Σ# Peptides), Sum of the numbers of peptide spectrum matches (Σ# PSM’s), Identified amino acid numbers (# AA’s), Molecular weight (MW, kDa), Calculated isoelectric point (pH, calc. PI) and Adjusted P-value as false discovery rate (FDR). Proteins with a FDR ≤ 0.025 were selected as significant for Gp120 C treated cellsGeneGSTO1P4HBMIFSFPQVIMYWHAQCD44HIST2H2BEMYBBP1APSMA4LGALS3XRCC5HSP90AA1PPIBHSPD1RPL6ACTB

Genes (24): ACTN4 CCT2 CCT5 CFL1 H2BC21 H4C16 HSPA8 HSPD1 LMNA MIF PKM PRDX5 PRDX6 PRKDC PSMA5 PSMA6 PSMD2 PSMD6 RPL3 RPLP2 RPS4X TPI1 TUBA1B YWHAZ
Column: oncotarget-08-68415.nxml--Unnamed_5

Paper: PMC5620267
